Paper: PMC12778087
Gene lists read by software from the paper's tables and supplementary files (Rummagene). Names were converted to human gene symbols, whatever the organism studied; row order is not kept.

Column: medi-105-e46867-s001.xlsx-Table_S11-Unnamed_1
Genes (8): CCL2 CRP IL10 IL17A IL2 IL27 IL6 TNF
